Paper: PMC8521054
Source: Rummagene, which extracts columns of genes from supplementary tables. Genes are given as human symbols even where the study used another organism, and not in the table's order.

Column: Table_3.DOCX-0-Gene
Caption: cells and NK cells, we further analyzed cells from Cluster 1 (Figure 2A and **Supplementary Table 3**)  Cell markers for CD8+ T/NK cells  Click here for additional data file
Genes (16): NCOR2, TAOK1, CD3G, SPON2, SPATA22, KLRF1, PRF1, CD8B, IL7R, GNLY, CD3D, CD8A, CD160, CD7, CLIC3, CXXC5

Column: Table_2.DOCX-0-Gene
Caption: 9, and undefined cells (clusters 5 and 6) (Figures 1C–E, Supplementary Figure 1C, and **Supplementary Table 2**)  Cell markers for all cell clusters  Click here for additional data file
Genes (32): CD1C, MAL, HES1, CD79A, S100A8, CCL5, CXCL8, HLA-DPA1, TCF4, IL7R, CD69, PPBP, S100A9, GZMH, CDKN1C, MS4A1, PF4, NKG7, GNLY, PTGDS, CD79B, LYZ, HLA-DQA1, TAOK1, CCR7, ITM2C, HLA-DPB1, FCGR3A, CCDC50, GZMA, HES4, CD14

Column: Table_4.DOCX-0-Gene
Caption: Analysis of CD4+ T cells was also conducted (Figure 2C and **Supplementary Table 4**)  Cell markers for CD4+ T cells  Click here for additional data file
Genes (13): CCL5, SARAF, NKG7, GZMA, EGR1, CCR7, GIMAP7, GZMB, GZMH, IL32, CXCR4, MAL, LTB

Column: Table_5.DOCX-0-Gene
Caption: 251 genes were significantly highly expressed (avg_logFC > 0.25 and adjusted P-value < 10–10; **Supplementary Table 5**)  DEGs for all cell types  Click here for additional data file
Genes (191): ALDH2, AREG, SMAP2, MEGF9, SLC31A2, UPP1, AGTRAP, IL1R2, NDUFC1, FGR, SSH2, CTSB, GLUL, S100A6, LTA4H, ZFAND5, MIF, HRH2, RNF149, CXCR4, LILRB3, VAMP5, RBP7, SLC11A1, ALOX5, VCAN, MT-CO1, PGD, ASAH1, CSGALNACT2, TSPO, SELL, MT-ND2, CD53, TSC22D3, CALM2, MT-ND4L, UBA52, EAPP, NUDT16, ARPC5, BTF3, TBXAS1, BFAR, RNASE6, PARP4, SLA, COX4I1, SEC62, TSPAN14, EIF6, CNTRL, TMT1A, KLF9, RNF13, H3-3A, TKT, COX7C, DDIT4, FLII, HMGB2, CSTA, CTSH, S100A11, VNN2, SULT1A1, RNF130, TXNIP, CCNY, C1orf162, GLRX, CD163, ETS2, MPHOSPH6, PFDN5, VSIR, MT-CYB, PTEN, NDUFB1, CST3, MFSD1, GRINA, CSF3R, CBX3, CD37, PER1, MT-ATP8, CD14, MT-ND1, NCF2, SH3BGRL3, CYTIP, S100A8, ROCK1, ZBTB16, MT-ND3, SERPINB1, CCND3, KCTD12, NBPF26, TALDO1, WASF2, RESF1, RHOB, EEF1B2, HADHA, SORL1, ATP5MJ, IFNGR2, SLC25A37, LRRK2, CDA, ZFP36L2, MT-CO3, HEBP2, SNX10, GBP2, MRPS21, AHNAK, MS4A1, IFITM1, MT2A, S100A9, ANAPC16, S100A10, THBS1, MT-ATP6, NCOA4, SDCBP, SAMSN1, NACA, RETN, SLC25A6, CAPNS1, HLA-F, FCGRT, RBM3, CPM, RAB31, MS4A6A, CD302, CEBPD, FIS1, DECR1, FOXO3, RASSF2, PREX1, IFNGR1, DYNLT1, ISG20, FKBP5, YPEL3, STK17B, USP15, KRAS, PLP2, MT-ND5, EVI2B, ANXA2, GCA, PLBD1, RBX1, P2RY13, RIPOR2, IRS2, ASPH, TLR4, ARL4A, ZNF281, TUT7, WDFY4, IRAK3, ITM2B, CELF2, LGALS1, SPTLC2, HLA-B, MT-ND4, HCLS1, CLEC4E, SCPEP1, IFITM3, NCF1, GPX1, S100A12, RAB7A, SELENOH, GAPDH, IL13RA1, HSD17B11, DICER1
